Paper: PMC9136062
Gene lists read by software from the paper's tables and supplementary files (Rummagene). Names were converted to human gene symbols, whatever the organism studied; row order is not kept.

Column: fcvm-09-887236.nxml--Unnamed_0
Caption: modulate the expression of at least one of these 14 proteins in any setting (**Table 1**)  All drugs/compounds that target one or more of the proteins encoded by the 14 mRNAs candidatesADRA1DACE2PRDX1BMPR2CD44GCLCGATA3ECM1LEPGPX1EIF4G1HMOX1LIFRRTN4
Genes (14): PRDX1, ADRA1D, GPX1, CD44, GCLC, ACE2, LEP, HMOX1, GATA3, LIFR, EIF4G1, BMPR2, RTN4, ECM1
